Paper: PMC11069573
Gene lists read by software from the paper's tables and supplementary files (Rummagene). Names were converted to human gene symbols, whatever the organism studied; row order is not kept.

Column: 41598_2024_61148_MOESM1_ESM.docx-1-GENE_NAME
Genes (34): ACSS2 BAD BCL2 CASP3 CASP9 CCNA2 CCNB1 CCND1 CCNE2 CDK2 CDK4 CDK6 CDKN1A CDKN2A CDYL CYCS DPF2 EHMT1 EP300 GAPDH HDAC2 HDAC3 KDM4A KDM4B KDM4C KDM5A MLLT3 PCNA SETDB1 SIRT1 SIRT3 SUV39H1 SUV39H2 YEATS2
